Source: Rummagene, which extracts columns of genes from supplementary tables. Genes are given as human symbols even where the study used another organism, and not in the table's order.

Genes (6): AKT1 GAPDH GZMB HAVCR2 IFNG TLR4
Column: Table1.docx-0-Gene

Paper: PMC11979148
